Paper: PMC7338032
Source: Rummagene, which extracts columns of genes from supplementary tables. Genes are given as human symbols even where the study used another organism, and not in the table's order.

Column: BCJ-477-2451-s2.xlsx-WT_phosphopeptides-T_Gene_names
Caption: 4 fungi, 7 plants and 5 protists downloaded from UniProt (November 2019) — see **Supplementary Table S2**  Supplementary Table S2
Genes (602): AAK1 AATF ABI2 ACACA ACBD3 ACIN1 ACSS2 ACTMAP ADAR ADD1 ADD3 ADNP AGGF1 AHCTF1 AHNAK AHNAK2 AJUBA AKAP1 AKAP10 AKAP12 AKAP5 AKT1S1 ALKBH5 ANKRD12 ANKRD17 ANKS1A ANTXR1 APC ARFGEF3 ARHGAP17 ARHGAP31 ARHGAP35 ARHGAP5 ARHGDIA ARHGEF10 ARHGEF17 ARHGEF26 ARHGEF40 ARID1A ARID5B ARPP19 ASAP1 ASF1A ATF2 ATG9A ATXN1L ATXN2 ATXN2L ATXN7L2 AUTS2 BAG3 BAG6 BCL7C BCL9L BIN1 BLOC1S3 BLZF1 BOP1 BRD2 BRD4 BTBD1 BTRC C12orf43 C1orf198 CANX CARD11 CARHSP1 CASC3 CASP2 CAVIN1 CBX5 CCDC86 CCDC88A CCDC9 CCDC97 CCDC9B CCND2 CCNE1 CCNL1 CD44 CDC25B CDC27 CDC42BPB CDC42EP1 CDC6 CDCA3 CDCA8 CDK12 CDK18 CENPA CEP170B CHAF1A CHAF1B CHAMP1 CHD2 CHD4 CHD7 CHD8 CHEK1 CIC CIPC CLIP1 CLK3 CLSPN CNOT12 CPSF1 CREBBP CRTC2 CRTC3 CTNNB1 CTNND1 CTU1 CYS1 DBN1 DCAF10 DCLRE1A DCP1B DDB2 DDX28 DEAF1 DENND1B DENND4C DGCR8 DHCR7 DHX9 DIDO1 DLG5 DLGAP5 DMAP1 DMWD DNM1 DOK1 DSG2 DST DTL DUSP9 ECT2 EDC4 EFHD2 EFNB3 EGFR EIF3B EIF3G EIF4A3 EIF4B EIF4EBP2 ELAC2 EMD ENC1 EP400 EPB41L1 EPB41L2 EPHA2 EPN1 EPS8L2 ESF1 ETV6 EXOC4 EXOC7 EZHIP FAM13B FAM171A1 FASTKD5 FBXL19 FCHO2 FGD1 FHOD1 FKBP15 FLNA FLNC FOXK1 FOXP1 FRMD6 FUBP1 FUNDC2 FUS FXR2 G3BP2 GATAD2A GBF1 GGA2 GNG12 GOLM1 GON4L GORASP2 GPALPP1 GPATCH8 GPHN GPRC5A GPRIN1 GTF3C1 GTSE1 H1-4 H4C1 HCFC1 HDAC2 HDAC7 HELZ HLA-A HMG20A HMGXB4 HNRNPA3 HNRNPK HNRNPM HSF1 HSP90AB1 HUWE1 IL10RB IL17RA INCENP IRF2BP1 IRF2BP2 IRF2BPL IRF3 IRS1 JCAD JPT1 JUN JUND JUP KANK2 KANSL1 KDM1A KDM2A KHDRBS1 KHNYN KIF21A KIZ KMT2A KMT2B KMT2D KNL1 KRI1 LCP1 LEO1 LIG3 LIN37 LMNB1 LPIN1 LUZP1 LZTS2 MADD MAP1A MAP1B MAP2 MAP2K2 MAP4 MAP7D1 MAPK3 MARK2 MAST3 MATR3 MAX MBD1 MCAM MDC1 MEAK7 MED12 MIDEAS MIS18BP1 MISP MKI67 MLLT6 MPLKIP MPP2 MPRIP MRTFA MSH6 MTCL1 MTFR1L MTMR4 MTRR MVP MYBBP1A MYBL2 MYCBP2 MYEF2 NAB2 NACA NAMPT NASP NAV3 NCAPD2 NCAPH2 NCKAP5L NCOR1 NCOR2 NDRG3 NECAP1 NELFB NES NEXN NF1 NFAT5 NFIB NFKBIE NFRKB NHSL2 NHSL3 NIBAN2 NIPBL NKTR NOL8 NOLC1 NONO NOP2 NOP56 NOP58 NPAT NPM1 NSD1 NSUN2 NUCKS1 NUMA1 NUMB NUMBL NUP35 NUP50 ORC1 OSBP OSBPL11 OTUD5 PABIR1 PAK1 PAK2 PALB2 PALLD PALM2AKAP2 PALM3 PARD3 PATJ PBXIP1 PCBP1 PCIF1 PDCD4 PDIA6 PDLIM2 PDLIM7 PDS5B PEAK1 PELP1 PER1 PEX19 PHACTR4 PHC3 PHF21A PHF6 PHLDB2 PHRF1 PI4K2A PIAS1 PIP4K2B PLCD3 PLEC PLEKHA4 PLEKHG3 PLIN3 PLK4 PML PNKP POGZ POLR1G POLR2M PPFIBP1 PPHLN1 PPIP5K1 PPM1D PPP1R12A PPP1R13L PPP1R14B PPP1R18 PPP6R1 PRAG1 PRDM2 PRKDC PRP4K PRPF6 PRR12 PRR14L PRR36 PRRC2A PRUNE2 PSEN1 PSMD4 PTDSS1 PTOV1 PTPN1 PTPN12 PTPN14 PYGO2 RAB12 RABL6 RAF1 RAI14 RALBP1 RALGAPB RANBP1 RANGAP1 RAPGEF2 RAPGEF6 RAPH1 RB1 RBBP6 RBL1 RBM12B RBM15B RBM34 RBM4 RC3H1 RELL1 RERE REST RFX3 RIN1 RIOK2 RNF11 RNF185 RNF34 RPAP1 RPGR RPRD2 RPUSD1 RRAS2 RRM2 RRP1B RSF1 RTN3 RUSC2 SAMD1 SAMD4A SAMHD1 SCAF1 SCARF2 SCD SCRIB SDCBP SDK2 SEC14L1 SEC16A SEC23IP SEMA6B SERBP1 SF3B2 SH3GL1 SH3PXD2B SHROOM2 SIK1 SIN3A SIPA1L1 SKA3 SLC12A7 SLC16A3 SLC2A1 SLC7A11 SLTM SLX4 SMAP2 SMARCA4 SMARCAD1 SMARCC1 SMC4 SMCR8 SMN1 SMTN SNIP1 SNTB1 SNTB2 SNW1 SNX1 SORBS3 SOS1 SOX9 SPAG1 SPAG9 SPECC1 SPECC1L SPEG SPEN SPINDOC SPTAN1 SPTBN1 SQSTM1 SRFBP1 SRP72 SRRM1 SRRM2 SRRT SRSF2 SSBP3 SSH1 STK11IP STMN1 STRN STX10 STYX SUDS3 SUPT7L SUV39H1 SYNJ1 SZT2 TACC1 TAF3 TAF6 TAGLN2 TARBP2 TBC1D10B TBC1D4 TBC1D9B TCEAL3 TCF12 TCOF1 TEAD2 TEPSIN TFAP4 TFDP1 TFE3 TFG TGFB1I1 TJAP1 TJP2 TLK2 TMEM201 TMEM230 TMEM245 TMEM94 TNRC18 TNS1 TNS3 TOM1 TOP2A TOP2B TOR1AIP1 TP53BP1 TP53BP2 TPPP TPR TPRN TPX2 TRAF1 TRAPPC10 TRIP10 TRMT1L TSC22D4 TSHZ3 TSLIG2 TSPYL2 TTF1 UBN1 UBXN1 ULK1 URI1 USP36 USP42 USP47 USP5 USP6NL USP7 UTP18 UTP3 VIRMA VPS13C VPS26B VPS51 WAPL WASHC2C WBP1L WDR62 WDR74 WIZ WRAP53 WRNIP1 XIRP1 XRCC1 XRCC4 XRN2 YBX1 YBX3 ZBTB21 ZBTB40 ZBTB7A ZC3H13 ZDHHC18 ZEB1 ZFC3H1 ZFHX3 ZFP36L1 ZFP36L2 ZFYVE26 ZMYM3 ZMYND8 ZNF106 ZNF185 ZNF280C ZNF446 ZNF526 ZNF579 ZNF608 ZNF638 ZNF687 ZNF768 ZW10 ZZEF1

Column: BCJ-477-2451-s2.xlsx-G95R_phosphopeptides-T_Gene_names
Caption: 4 fungi, 7 plants and 5 protists downloaded from UniProt (November 2019) — see **Supplementary Table S2**  Supplementary Table S2
Genes (1265): AAK1 AASDH AATF ABCF1 ABLIM1 ACACA ACBD3 ACD ACIN1 ADAM19 ADAR ADD1 ADD3 ADGRB1 ADGRL2 ADNP AEBP2 AFAP1 AFDN AFF1 AFF4 AGFG1 AGGF1 AGO2 AGPS AHCTF1 AHDC1 AHNAK AHNAK2 AJUBA AKAP1 AKAP12 AKIRIN2 AKT1S1 ALDOA ALG3 ALKBH5 ALYREF AMFR AMOTL2 AMPD2 ANAPC1 ANK2 ANKRD17 ANLN ANP32B ANXA1 ANXA2 AP3B1 APC ARAP3 ARFGEF2 ARFGEF3 ARHGAP17 ARHGAP21 ARHGAP28 ARHGAP29 ARHGAP5 ARHGDIA ARHGEF12 ARHGEF17 ARHGEF18 ARHGEF26 ARHGEF28 ARHGEF40 ARID3A ARID4B ARK2N ARL3 ASAP1 ASF1A ASMTL ATAD2 ATF2 ATF7 ATF7IP ATG16L1 ATG2B ATN1 ATOX1 ATP11C ATP13A3 ATP6V0A2 ATP7A ATRIP ATXN1L ATXN2 ATXN2L AUP1 BABAM1 BAG3 BAHD1 BAIAP2 BAIAP2L1 BAZ1A BAZ1B BAZ2A BBX BCAS3 BCKDHA BCL11A BCL11B BCL2L11 BCL2L12 BCL7C BCL9 BCL9L BCLAF1 BET1 BICC1 BIN1 BLOC1S3 BLTP1 BMPR2 BNIP2 BNIP3L BRAF BRCA1 BRD1 BRD2 BRD3 BRD4 BRD8 BRF2 BRICD5 BRIP1 BRWD3 BUB1B BUD13 C1orf21 C1orf52 C2CD4C C2CD5 C9orf40 C9orf72 CAD CADM4 CALU CAMKK1 CAMKK2 CAMSAP1 CAMSAP2 CAMSAP3 CARHSP1 CARMIL1 CARMIL2 CASC3 CASKIN2 CASP2 CAST CAVIN1 CBARP CBL CC2D1A CCAR2 CCDC43 CCDC6 CCDC86 CCDC9 CCDC97 CCDC9B CCNE1 CCNF CCNL1 CCNL2 CCNYL1 CCP110 CD44 CDC23 CDC27 CDC40 CDC42BPB CDC42BPG CDC42EP1 CDC42EP4 CDCA2 CDCA3 CDCA5 CDCA7L CDK12 CDK16 CDK17 CDK5RAP2 CDK9 CDR2L CENPC CENPF CENPU CEP152 CEP170 CEP170B CEP192 CEP43 CEP55 CFL1 CFL2 CHAF1A CHAF1B CHAMP1 CHD2 CHD4 CHD7 CHD9 CHEK1 CHLSN CHMP7 CHORDC1 CHTF18 CIC CIRSR CIT CLASP1 CLASP2 CLDN12 CLINT1 CLIP1 CLIP2 CLK3 CLSPN CNOT12 CNOT2 CNOT4 COG3 COL19A1 CPSF1 CRACD CRACR2A CREB1 CRTC2 CRTC3 CSDC2 CSE1L CSNK1D CSRP1 CTNNB1 CTNND1 CTTN CTTNBP2NL CUL4A CUL4B DBN1 DBNL DCAF10 DCAF5 DCK DCP1A DCP1B DDX10 DDX21 DDX51 DDX54 DENND4C DENND5B DENR DGCR8 DHX29 DHX30 DHX9 DIDO1 DKC1 DLG5 DLGAP5 DMAP1 DMTN DNAJA1 DNAJC2 DNAJC5 DNAJC9 DNMT1 DNTTIP2 DOCK5 DOCK7 DOK1 DOP1B DPF2 DPYSL3 DSG2 DST DSTN DTL DTX3L DUSP9 DYNC1LI1 EAF1 EDC4 EEF2 EEIG2 EFHD2 EFNB3 EGFR EHBP1 EHBP1L1 EHMT2 EI24 EIF2A EIF2AK1 EIF2AK4 EIF2S2 EIF3B EIF3G EIF4A3 EIF4B EIF4EBP2 EIF4G1 EIF4G2 EIF5B ELAVL1 ELF1 ELF2 ELF4 ELFN1 ELFN2 ELK1 ELL EMD EME1 EML4 EMSY ENSA EP400 EPB41L2 EPB41L3 EPC1 EPHA2 EPHB2 EPN1 EPRS1 EPS15 EPS15L1 EPS8L2 ERBIN ERCC5 ERCC6L ERF ESF1 ESS2 ETV6 EVA1A EXOC4 EXOSC9 EYA3 EZHIP FAM114A2 FAM117A FAM117B FAM171A1 FAM193A FAM76B FARP1 FASTKD2 FBXO28 FBXO46 FCHO2 FGD1 FHIP1B FHOD1 FIP1L1 FKBP15 FKBP3 FLNA FLNB FLNC FLYWCH2 FMNL1 FNBP1 FNBP1L FNBP4 FNIP1 FOSL2 FOXK1 FOXK2 FOXM1 FOXP1 FRMD6 FRYL FTSJ1 FTSJ3 FUBP1 FUNDC1 FUNDC2 FYRD1 FYTTD1 G3BP2 GAB1 GART GAS2L3 GATAD2A GBF1 GCC2 GCN1 GFPT1 GGA2 GIGYF2 GIT1 GJA1 GLI2 GLI3 GLYR1 GNG12 GNL1 GORASP2 GPALPP1 GPATCH8 GPBP1 GPHN GPRC5A GPSM1 GRIP1 GTF2F1 GTF3C1 GTF3C2 GTF3C3 GTSE1 GYS1 H1-0 H1-10 HAT1 HCFC1 HDAC2 HDGF HDGFL2 HEATR1 HECTD1 HELB HIC2 HIRIP3 HIVEP1 HIVEP2 HJURP HLA-A HMGA1 HMGA2 HMGCS1 HNRNPA2B1 HNRNPA3 HNRNPC HNRNPDL HNRNPH2 HNRNPH3 HNRNPK HNRNPM HOMER3 HS1BP3 HSF1 HSP90AA1 HSP90B1 HSPA4 HSPA8 HSPB1 HTATSF1 HTT HUWE1 IARS1 ICE1 ICE2 ID2 ID4 IGF2BP2 ILF3 IMPDH2 INCENP INF2 INO80B INPP5F INTS13 IRF2BP2 IRF2BPL IRS1 ITPRID2 ITSN1 ITSN2 IWS1 JADE1 JDP2 JMJD1C JPT1 JUN JUND KANK2 KANSL1 KAT6A KAT7 KAT8 KDM1A KDM1B KDM2A KDM2B KDM3A KDM3B KIAA0930 KIAA1143 KIF11 KIF20B KIF21A KIF24 KIF27 KIF2A KLC1 KLC4 KLHDC4 KMT2A KMT2B KMT2D KNOP1 KRI1 KRR1 KSR1 L3MBTL2 LAMTOR1 LAMTOR5 LARP1 LARP4 LARP4B LARP6 LARP7 LAS1L LBH LBR LCOR LCP1 LEMD3 LEO1 LIG1 LIG3 LIMA1 LIMD2 LIN37 LIN54 LMNA LMNB1 LMO7 LPIN1 LPIN2 LRCH3 LRCH4 LRRFIP2 LRWD1 LSM12 LSM14A LUZP1 LZTS2 MACF1 MADD MAP1A MAP1B MAP1S MAP2 MAP2K2 MAP3K20 MAP3K7 MAP4 MAP4K2 MAP4K4 MAP4K5 MAP7 MAP7D1 MAPK1 MAPK1IP1L MAPK3 MAPKAP1 MAPT MARK2 MARK3 MAST3 MATR3 MAVS MBD1 MCAM MCM10 MCM2 MCM3 MCM3AP MCM6 MDC1 MDH1 MED12 MED16 MED24 MEPCE MFAP1 MICALL1 MIDEAS MIER1 MINK1 MIS18BP1 MISP MITF MKI67 MLLT6 MOCS2 MON1B MORC2 MORC3 MPHOSPH10 MPRIP MPZL1 MRPS18B MRTFA MRTFB MSANTD4 MSH6 MSL1 MTA3 MTBP MTDH MTFR1L MTOR MTUS1 MVP MYBBP1A MYBL2 MYCBP2 MYH10 MYO18A MYO5A MYO9B MYOF NAB1 NAB2 NACA NAF1 NAP1L4 NASP NAV3 NBN NCAPD2 NCAPG NCKAP5L NCOA1 NCOA2 NCOR1 NCOR2 NDRG2 NECAP1 NECTIN2 NEDD4 NEDD4L NELFB NEMF NES NET1 NEXN NF1 NFATC2IP NFATC4 NFKB1 NFKBIE NFRKB NHSL3 NIBAN2 NIFK NIPAL4 NKTR NLGN2 NMD3 NMT2 NOC2L NOL12 NONO NOP2 NOP56 NOP58 NOTCH2 NPAT NRDC NSUN2 NUAK1 NUCKS1 NUCLEOLIN NUFIP2 NUMA1 NUMBL NUP107 NUP133 NUP153 NUP155 NUP188 NUP205 NUP214 NUP42 NUP88 NUP98 OGA OSBP OSBPL9 OSMR OTUD4 OTUD5 PABIR2 PACSIN3 PAK1 PAK2 PAK4 PALLD PALM2AKAP2 PALM3 PAM PAN3 PANK1 PANK2 PAPOLG PARD3 PARD6G PARN PARVA PATJ PBDC1 PBX2 PCBP1 PCDH7 PCF11 PCNT PDE8A PDHA1 PDIA6 PDLIM2 PDLIM4 PDLIM7 PDS5B PDXDC1 PEA15 PEBP1 PELP1 PEX19 PGAM1 PGK1 PGM1 PGM2 PGM2L1 PGRMC1 PGRMC2 PHC1 PHF23 PHF3 PHF6 PHIP PHKB PHLDB1 PHLDB2 PHRF1 PI4K2A PI4KA PI4KB PIEZO1 PIK3AP1 PIK3C2A PIP4K2B PIP4P1 PJA1 PKN2 PKP2 PLA2G4A PLD5 PLEC PLEKHG3 PLEKHG4 PLIN3 PLLP PML PNN PNPLA2 PODXL POGZ POLA2 POLD3 POLDIP3 POLR1F POLR1G POLR2A POLR3E POP1 PPAN PPFIA1 PPFIBP1 PPIL4 PPIP5K1 PPP1R12A PPP1R12C PPP1R13L PPP1R18 PPP1R7 PPP1R9B PPP2R3A PPP4R2 PPP4R3A PPP6R1 PPP6R2 PPP6R3 PRAG1 PRCC PRDM10 PRDM2 PRIMPOL PRKAB1 PRKAB2 PRKAR2A PRKCA PRKD1 PRKD2 PRKD3 PRKDC PRMT6 PROSER2 PRPF38B PRPF40B PRPF6 PRR11 PRRC2A PRRC2B PRRC2C PSIP1 PSMA3 PSMA5 PSMD2 PSMD4 PSME3 PTMS PTPN1 PTPN12 PTPN14 PTPRA PUM1 PUM2 PWP1 PXN PYGO2 R3HDM1 R3HDM2 RAB11FIP1 RAB11FIP5 RAB12 RAB34 RAB3IL1 RABEP1 RABL6 RACGAP1 RAD23A RAD23B RAD50 RAF1 RAI14 RALBP1 RALGAPA1 RALGAPA2 RALGAPB RANBP1 RANBP2 RANGAP1 RAPGEF1 RAPGEF6 RAPH1 RAVER1 RB1 RB1CC1 RBBP5 RBBP6 RBL1 RBM10 RBM12 RBM12B RBM14 RBM15B RBM17 RBM34 RBM39 RBM4 RBM4B RBM6 RBMS2 RC3H2 REEP4 RELCH REPS1 RETREG3 RFC1 RFFL RFX7 RGS7 RHBDF1 RHBDF2 RIC1 RICTOR RIF1 RIMS2 RIN1 RNF11 RNF113A RNF14 RNF169 RNF185 RNF31 RNH1 RPAP1 RPL8 RPLP2 RPP38 RPRD2 RPS6KA4 RPUSD1 RRAS2 RRM2 RRP12 RRP1B RRP8 RSF1 RSL1D1 RSRC2 RTN3 RTN4 RUNX1 RUSC2 SACK1G SACK1H SAFB SAFB2 SAMD1 SAMD4A SAMHD1 SART1 SASH1 SBNO1 SCAF1 SCAF11 SCAF4 SCAMP3 SCAND1 SCARF2 SCD SCML2 SCRIB SDCBP SEC14L1 SEC16A SEC23IP SEC31A SELENON SENP3 SENP6 SERBP1 SESN2 SET SETDB1 SETX SF1 SF3A1 SF3B2 SFN SH3BP1 SH3BP2 SH3BP4 SH3BP5L SH3PXD2B SHROOM1 SHROOM2 SIK2 SIN3A SIPA1L1 SKA3 SKIC2 SKP2 SLAIN2 SLC12A2 SLC12A4 SLC12A7 SLC19A1 SLC1A4 SLC2A1 SLC35B2 SLC35H1 SLC39A3 SLC9A1 SLX4 SMAP1 SMARCA2 SMARCA4 SMARCAD1 SMARCC1 SMARCC2 SMC3 SMC4 SMC5 SMCR8 SMPD4 SMTN SNIP1 SNRNP70 SNRPC SNRPD2 SNTB2 SNW1 SNX15 SNX16 SNX2 SNX29 SOD1 SON SORBS1 SORBS3 SOS1 SP100 SP110 SP2 SP3 SPAG1 SPAG5 SPAG9 SPATS2L SPDL1 SPECC1 SPECC1L SPEG SPEN SPINDOC SPR SPTAN1 SPTBN1 SQSTM1 SRCAP SRFBP1 SRPK2 SRRM1 SRRM2 SRSF10 SRSF2 SRSF6 SRSF9 SSB SSBP3 SSH2 STARD13 STARD3NL STAU1 STEAP3 STK11IP STK3 STMN1 STRN STX10 STX6 STXBP5 STYX SUDS3 SUFU SUGP2 SUPT5H SUPT7L SUPV3L1 SVIL SYF2 SYMPK SYNE1 SYNJ2 SYNPO SYNRG SZRD1 TAB1 TAB2 TACC1 TACC3 TAF12 TAF6 TAF7 TAGLN2 TAOK1 TARBP2 TASOR2 TBC1D10B TBC1D16 TBC1D23 TBC1D4 TBC1D5 TBC1D9B TBCK TBKBP1 TCF20 TCOF1 TEAD3 TERF2 TET2 TFAP4 TFE3 TFG TFPT TGFB1I1 THOC1 THRAP3 TIAM1 TICRR TJAP1 TJP1 TJP2 TK1 TMCC1 TMEM115 TMEM131 TMEM201 TMEM209 TMEM230 TMEM237 TMEM245 TMEM45A TMEM87A TMEM94 TMF1 TMOD3 TMPO TMX1 TMX2 TNRC18 TNS1 TNS2 TNS3 TOM1 TOMM22 TOMM70 TOP2A TOP2B TOPBP1 TOPORS TOR1AIP1 TP53 TP53BP1 TP53BP2 TPD52L2 TPPP TPRN TRAF1 TRAF2 TRIM28 TRIM33 TRIO TRIP10 TRIP12 TRMT1L TRRAP TSLIG2 TTC7B TTF1 TTK TWF1 TYK2 UBA1 UBAP2L UBE2E3 UBE2T UBE4B UBLCP1 UBN1 UBQLN4 UBR4 UBR5 UBXN1 UBXN7 UGDH UNC13B UNC13D UNG UNK UNKL URGCP URI1 USP10 USP14 USP16 USP22 USP24 USP32 USP34 USP36 USP39 USP40 USP42 USP47 USP5 USP7 UTP18 UTP20 UTP3 VAPB VAT1 VCL VCP VIM VIRMA VPS13C VPS50 VRK3 WAC WAPL WASHC2C WDHD1 WDR33 WDR44 WDR62 WDR70 WDR74 WDR81 WEE1 WFS1 WIPI2 WIZ WNK1 WRAP53 WRNIP1 WTIP WWC1 WWC2 XIRP1 XPO1 XPO4 XPO6 XRCC1 XRN2 YAP1 YBX3 YEATS2 YES1 YIPF2 YJU2 YRDC YTHDF2 YWHAE YWHAZ ZBTB21 ZBTB38 ZBTB40 ZBTB7A ZBTB7B ZC3H11A ZC3H13 ZC3H14 ZC3H18 ZC3H4 ZC3HAV1 ZC3HC1 ZCCHC8 ZDHHC18 ZDHHC23 ZFC3H1 ZFP36L2 ZFYVE19 ZMYM2 ZMYM3 ZMYM4 ZMYND8 ZNF106 ZNF142 ZNF148 ZNF185 ZNF239 ZNF276 ZNF280C ZNF280D ZNF446 ZNF579 ZNF592 ZNF608 ZNF609 ZNF638 ZNF646 ZNF687 ZNF768 ZNF800 ZRANB2 ZSWIM8
